Paper: PMC7394404
Gene lists read by software from the paper's tables and supplementary files (Rummagene). Names were converted to human gene symbols, whatever the organism studied; row order is not kept.

Column: pone.0236962.s019.xlsx-S14_Table-Unnamed_1
Caption: and Methods, the 1566 missense variants per exome were scored by the prediction tools (**S14 Table**)  Evaluation of prediction tools on real clinical exomes from the MyoCapture project.The best performances are in bold.(XLSX)  Click here for additional data file
Genes (8): EXOSC3, RYR1, ACTN2, SCN4A, XPR1, STIM1, CHRNA1, MTM1
